Paper: PMC9947029 (part 3 of 6)
Source: Rummagene, which extracts columns of genes from supplementary tables. Genes are given as human symbols even where the study used another organism, and not in the table's order.

Column: 125_2022_5856_MOESM3_ESM.xlsx-Stage1_DE-GeneName
Caption: (XLSX 1286 kb)
Genes (1646): AACS, AARD, AARS1, ABAT, ABCA3, ABCA5, ABCB9, ABCC8, ABCG1, ABCG2, ABHD6, ABI2, ABLIM3, ACAP3, ACE2, ACHE, ACP3, ACP7, ACSL4, ACTA1, ACTB, ACTC1, ACTG1, ACTG2, ADAM19, ADAM22, ADAM23, ADAM9, ADAMTS1, ADAMTS12, ADAMTS13, ADAMTS16, ADAMTSL3, ADAMTSL4, ADAMTSL5, ADAR, ADCY3, ADCY7, ADCYAP1R1, ADD2, ADGRB2, ADGRG1, ADGRG6, ADGRL3, ADISSP, ADM, ADM2, ADRA2A, ADSS1, AFDN, AFF2, AGAP2, AGFG2, AGPAT2, AGPAT5, AGRN, AHNAK, AIF1, AJUBA, AK4, AKAP12, AKAP19, AKIP1, AKR1B1, ALCAM, ALDH1A3, ALDOA, ALOX12B, ALOX15, AMHR2, AMOT, AMOTL2, AMPD2, AMPH, ANGPT2, ANK2, ANKFY1, ANKMY2, ANKRD1, ANKRD18B, ANKRD35, ANKRD45, ANKS1B, ANOS1, ANTXR1, ANXA1, ANXA11, ANXA2, ANXA3, AP5B1, AP5Z1, APBA1, APBB1, APC2, APCDD1, APH1B, APLP1, APOA1, APOBEC3B, APOL2, APOLD1, ARAP3, ARFGEF3, ARHGAP10, ARHGAP23, ARHGAP29, ARHGEF15, ARID3A, ARK2C, ARL10, ARL6, ARLN, ARMCX2, ARMH4, ARNT2, ARRB1, ARRDC1, ARSI, ARTN, ASAP2, ASMTL, ASPDH, ASPH, ASPHD2, ASS1, ASTN1, ATCAY, ATG2A, ATG4A, ATL3, ATP11B, ATP12A, ATP1A2, ATP1B1, ATP1B3, ATP2A3, ATP2B1, ATP2B4, ATP6V0B, ATP6V0E1, ATP8A2, ATP9A, AUP1, AZIN1, B3GNT5, B4GALNT1, BAALC, BAG2, BAIAP2L1, BAIAP3, BASP1, BATF3, BAX, BAZ1A, BBIP1, BBS7, BCAM, BCAS4, BCL2L11, BCL9L, BEND4, BHMT, BICDL1, BICDL2, BLVRA, BLVRB, BMERB1, BMI1, BMP4, BMPER, BNC2, BNIP3L, BOC, BOK, BRPF3, BSG, BST2, BTBD17, C12orf57, C12orf75, C14orf132, C1QL1, C1QTNF1, C1QTNF6, C1RL, C1S, C1orf122, C22orf42, C2orf80, C2orf81, C3, C3orf52, C3orf70, C4orf50, C6orf132, CA11, CA12, CA2, CABLES1, CACNA1C, CACNA1G, CACNA2D2, CACNB1, CACNB4, CACNG4, CACNG7, CACNG8, CADM2, CADPS, CALD1, CALHM2, CALN1, CALY, CAMK1D, CAMK2N1, CAMK4, CAMTA2, CAPN2, CAPN5, CARD10, CARD11, CARMIL3, CASP10, CASP3, CASP6, CBFB, CBLN1, CBX4, CCDC136, CCDC171, CCDC177, CCDC181, CCDC184, CCDC6, CCDC74A, CCDC74B, CCN1, CCN2, CCNA1, CCNC, CCNG1, CCR7, CD151, CD200, CD276, CD320, CD34, CD44, CD47, CD55, CD59, CDC25B, CDC42BPG, CDC42EP1, CDC42EP3, CDCP1, CDH11, CDH13, CDH22, CDH23, CDH4, CDH7, CDHR3, CDKN1A, CDKN2B, CDON, CDR2, CELF4, CELF5, CELSR2, CEND1, CEP68, CEP70, CEP97, CERS2, CERT1, CFAP300, CFAP36, CFAP52, CFAP77, CFAP91, CGN, CH25H, CHCHD4, CHL1, CHN1, CHN2, CHODL, CHP1, CHPF, CHRNA5, CHST1, CHST8, CIB1, CKB, CLASP1, CLCN4, CLCN5, CLCN7, CLDN12, CLDN6, CLDN7, CLINT1, CLIP3, CLSTN1, CLSTN2, CLTB, CLTRN, CLU, CLUH, CMTM7, CNGA3, CNIH2, CNKSR2, CNN1, CNN2, CNN3, CNTLN, CNTN1, CNTN3, CNTNAP1, CNTNAP4, COBLL1, COCH, COL9A1, COL9A3, COMTD1, CORO1A, CORO1B, CORO1C, CORO2B, CPNE2, CPNE7, CPS1, CPT1C, CRABP1, CRACR2A, CRB3, CREB3L2, CREB5, CRMP1, CROT, CRPPA, CSK, CSRNP1, CSRP1, CSRP2, CST1, CST3, CSTPP1, CTH, CTNNA2, CTNND2, CTSB, CTSD, CTSH, CTSV, CTTNBP2, CUX2, CXADR, CXXC5, CYB5R1, CYFIP1, CYFIP2, CYP2U1, CYP4X1, CYSTM1, CYTL1, DAB1, DACH2, DACT3, DAPK3, DARS1, DCBLD1, DCC, DCHS1, DCHS2, DCTN5, DCX, DDAH1, DDIT3, DDIT4L, DENND2A, DENND4A, DENND5A, DGAT2, DGKB, DGKE, DGKI, DHRS2, DHRS3, DHX40, DIABLO, DIPK1B, DIRAS2, DIXDC1, DKK3, DLEU7, DLG4, DMBX1, DMRTA1, DMTN, DNAJB5, DNAJC15, DNAJC18, DNAJC22, DNAJC6, DNASE2, DNMBP, DOCK11, DOK3, DOK6, DOK7, DPF1, DPP4, DPY19L2, DPYSL2, DPYSL3, DPYSL5, DRG1, DRP2, DSC2, DSC3, DSG2, DST, DTD1, DTX1, DTX3L, DUSP16, DUSP3, DYNC1I1, DYNC2H1, DZANK1, ECM1, EDNRB, EDRF1, EEIG1, EFHC1, EFNA1, EFNA3, EFNB2, EFNB3, EGFL7, EGFR, EHBP1, EHBP1L1, EHD3, EIF2S2, EIF4G3, ELAPOR1, ELAVL3, ELAVL4, ELOVL4, ELOVL6, EMC9, EML1, EML2, ENHO, ENTPD2, ENTPD4, ENTPD6, EOMES, EPB41L1, EPCAM, EPHA2, EPHA3, EPHA4, EPHB1, EPHX1, EPPK1, EPS8, EPS8L1, EPS8L2, EPSTI1, ERBIN, ERMN, ERO1A, ERVMER34-1, ESRP2, ESRRA, ESRRB, ETFB, ETV4, ETV7, EXT1, EZR, F10, F11R, F12, F2RL1, FABP3, FABP5, FADS1, FAIM2, FAM111A, FAM114A1, FAM124A, FAM131B, FAM135A, FAM135B, FAM162A, FAM168A, FAM171A1, FAM171B, FAM216A, FAM229B, FAM3C, FAM43B, FAM76A, FARP1, FAT3, FBLIM1, FBLN5, FBN1, FBXL14, FBXL7, FBXO2, FBXO27, FBXO41, FBXO6, FEZ1, FGD5, FGF1, FGF10, FGF2, FGFBP3, FGFR2, FGFR3, FGFR4, FGFRL1, FHDC1, FHL1, FHL3, FIBP, FILIP1, FKBP4, FKBP5, FLII, FLNC, FLOT1, FMN2, FNDC7, FOLR1, FOSL1, FOSL2, FOXC1, FOXI1, FRMD8, FRRS1L, FRY, FSD1, FSIP1, FSTL5, FURIN, FUT1, FUT9, FXYD6, FXYD7, FZD3, GABRA3, GADD45A, GAL, GAL3ST3, GAL3ST4, GALC, GALE, GALNT16, GALNT2, GALNT6, GAP43, GAPDH, GAR1, GARIN1B, GAS2L1, GAS6, GAS7, GATM, GCH1, GCNT2, GCNT4, GDF3, GDF6, GDI1, GDPD2, GFOD2, GFUS, GGN, GGT1, GGT7, GLB1L3, GLCE, GLI2, GLI3, GLIPR1, GLMP, GLS, GLYATL2, GNAI2, GNAZ, GNB5, GNE, GNG12, GNG2, GNG3, GNG5, GNG8, GOLGA8A, GPC2, GPC6, GPI, GPR151, GPR162, GPR173, GPR176, GPR183, GPR63, GPR83, GPR87, GPRC5C, GPRIN1, GPX2, GPX3, GPX4, GRAP2, GREM1, GRHL2, GRIA3, GRIA4, GRIK2, GRIK3, GRIK5, GRK3, GRM1, GRM3, GRM7, GRM8, GRN, GRP, GSAP, GSDME, GSPT2, GSTA4, GSTT2, GSX2, GTF2A1, GUCA1A, GUCY1B1, GULP1, H1-10, HACD1, HACD3, HCN2, HECA, HECW1, HECW2, HELZ2, HES1, HES4, HHEX, HHIP, HIP1R, HK1, HLA-A, HLA-DQB1, HLA-DQB2, HLTF, HLX, HMCN1, HMGA2, HMGCLL1, HMOX1, HMOX2, HNMT, HOMER3, HPCAL4, HPRT1, HPSE, HRH1, HS3ST1, HS3ST3B1, HS6ST2, HSPA13, HSPB8, HSPG2, HTR1E, HTR7, IBTK, ICA1L, ICAM1, ICOSLG, IDS, IER2, IFIT5, IFITM2, IFT56, IFT57, IGDCC4, IGF2R, IGFBP2, IGFBP7, IGSF9, IHH, IKZF4, IL11, IL32, IL4R, IMPA2, INO80D, INSIG2, INSYN2B, INTS6L, IQGAP2, IQSEC2, IRS2, IRS4, ISG15, ITGA1, ITGA4, ITGAV, ITGB6, ITLN2, ITPR1, ITPRID1, ITPRID2, ITPRIPL2, JAKMIP1, JAKMIP2, JAM2, JAM3, JDP2, JMJD1C, JPH4, JUN, JUND, KANK2, KANK4, KAT7, KAZN, KBTBD4, KCMF1, KCNA3, KCNAB2, KCND2, KCNE3, KCNH1, KCNH5, KCNJ9, KCNK15, KCNMA1, KCNMB1, KCNN3, KCNQ2, KCNQ3, KCNQ4, KCNS3, KCNT2, KCTD16, KCTD17, KCTD2, KDM3A, KDM6A, KEL, KIAA0319, KIAA0408, KIAA1191, KIF16B, KIF1C, KIF21B, KIF3A, KIF5A, KIF5C, KIFAP3, KIFC3, KIRREL1, KIT, KITLG, KIZ, KLHDC8B, KLHL13, KLHL21, KLHL29, KLHL3, KLHL36, KLKB1, KRT18, KRT222, KRT8, KSR2, L1CAM, L3HYPDH, LAD1, LAMA2, LAMA5, LAMB1, LAMC1, LAMC2, LAMC3, LAMTOR2, LANCL1, LARGE2, LASP1NB, LCA5, LCK, LCP1, LDLRAP1, LEFTY2, LEPROTL1, LGALS1, LGALS3, LGALS3BP, LGALS8, LGI4, LGMN, LHFPL6, LHX1, LIMK1, LIMS2, LIN7A, LINGO2, LIPA, LIPG, LIPH, LLGL2, LMCD1, LMNA, LMO1, LMO7, LNX1, LONRF1, LOX, LOXL3, LOXL4, LPP, LRAT, LRATD2, LRCH2, LRFN5, LRP10, LRP2, LRP3, LRP5, LRRC3B, LRRC49, LRRC4B, LRRC55, LRRC75A, LRRC8C, LRRC8E, LRRK1, LRRN4, LRRTM1, LRRTM4, LSAMP, LTBP1, LY6E, LYPD1, LYPLA2, LZTS1, LZTS2, MACC1, MACF1, MAGI2, MAN2A1, MAN2A2, MANEAL, MAP1A, MAP1B, MAP1LC3A, MAP2, MAP3K12, MAP3K5, MAP3K8, MAP6, MAPK11, MAPK12, MAPK7, MAPKAPK2, MAPRE2, MAPRE3, MARCHF4, MARVELD3, MATR3, MB, MBD6, MBOAT2, MBOAT7, MCCC1, MDH2, ME2, MEA1, MED12, MED12L, MEGF10, MEGF11, MEGF6, MERTK, MEX3B, MFAP2, MFSD2A, MFSD6, MGARP, MGAT3, MGAT4A, MICAL1, MICALL1, MICU3, MIMS1, MINAR1, MITF, MKNK1, MME, MMP14, MMP15, MMP16, MMP19, MMP2, MMP24, MMP25, MNMIP1, MOB3B, MOK, MORN4, MOXD1, MPC1, MRGPRF, MRPL32, MRPS15, MSX2, MTARC1, MTMR11, MTMR7, MTSS2, MTURN, MUC12, MYADM, MYB, MYCL, MYH14, MYH9, MYL12A, MYL4, MYL7, MYL9, MYO1C, MYO5A, MYOF, MYOZ3, MYRF, MYT1, NABP1, NACAD, NACC2, NALF1, NAPEPLD, NBL1, NCDN, NCKAP5, NCOA7, NCR3LG1, NDN, NDUFV3, NEB, NECAB2, NECTIN3, NEDD9, NEFL, NEGR1, NEK6, NETO1, NEU1, NEXMIF, NFASC, NFATC2IP, NFATC4, NFKB1, NFKB2, NFKBIB, NGFR, NHERF2, NHS, NHSL1, NIN, NIPSNAP1, NLGN2, NLGN3, NLRP1, NMNAT2, NMRK2, NOL4, NOP2, NOS1, NOTCH3, NOTCH4, NOTUM, NOVA1, NOVA2, NPAS1, NPC2, NPL, NPPB, NQO1, NR2F6, NR4A1, NRCAM, NRG2, NRG3, NRGN, NRK, NRXN1, NRXN2, NRXN3, NSG1, NT5C2, NTF3, NTN4, NTNG2, NTS, NUDT10, NUDT11, NUTF2, NXPE3, NYAP1, OAZ2, OBSL1, ODAD4, ODC1, ODF2L, OGFRL1, OLFM2, OLFML2B, OLFML3, OLR1, OPLAH, ORAI1, OTUD7A, OVOL1, OVOL2, OXTR, PABIR3, PACS1, PACSIN3, PAK3, PAK5, PALM3, PAPLN, PAQR8, PARP4, PARP9, PARVA, PARVB, PAX2, PAX6, PBX1, PCDH10, PCDH11X, PCDH17, PCDH20, PCDHAC1, PCDHAC2, PCDHB10, PCDHGB6, PCDHGB7, PCGF5, PCNX2, PCSK1N, PCSK6, PCSK9, PCYOX1L, PCYT1B, PCYT2, PDE1B, PDE3A, PDE4A, PDE4DIP, PDGFB, PDGFC, PDGFD, PDGFRA, PDGFRB, PDGFRL, PDK1, PDK3, PDLIM1, PDLIM2, PDLIM3, PDZD2, PDZRN4, PEG10, PEX5, PFKFB3, PFKP, PGAM1, PGAP6, PGBD5, PGF, PGK1, PGPEP1, PHACTR1, PHACTR3, PHC2, PHLDA2, PHLDA3, PHOSPHO1, PHYHIP, PHYHIPL, PIANP, PIAS2, PIAS3, PIEZO1, PIEZO2, PIK3R5, PIP4K2C, PIP4P2, PIP5KL1, PITPNM2, PKD2, PKN3, PKP3, PLA2G3, PLAAT5, PLAC9, PLCB1, PLCH1, PLD1, PLD5, PLEC, PLEKHA6, PLEKHB1, PLEKHD1, PLEKHG1, PLEKHG3, PLEKHG6, PLEKHH3, PLEKHN1, PLIN3, PLK2, PLOD1, PLOD2, PLOD3, PLP1, PLPP2, PLXNB2, PLXNC1, PLXND1, PMEL, PNMA2, POLR3E, POLR3G, POPDC3, PORCN, PPA1, PPARGC1A, PPEF1, PPFIA2, PPIC, PPM1E, PPM1N, PPP1R11, PPP1R13L, PPP1R16B, PPP1R17, PPP1R21, PPP2R2B, PPP4R4, PRAF2, PRDX6, PREX2, PRIMA1, PRKAR2B, PRKCD, PRMT8, PROCR, PROM1, PRPS2, PRR5, PRR5L, PRRT2, PRRT3, PRSS3, PRSS33, PRSS35, PRSS51, PRSS8, PRTFDC1, PRUNE2, PSEN2, PSIP1, PSMB8, PSMD4, PSTPIP2, PTBP3, PTGFR, PTGIS, PTPN21, PURG, PUSL1, PYCR1, PYCR2, PYGL, RAB11FIP4, RAB25, RAB32, RAB33A, RAB36, RAB39B, RAB3A, RAB5B, RAB6B, RAB8B, RADIL, RADX, RAI2, RALBP1, RAPGEF1, RARRES2, RASGRF2, RASGRP1, RASGRP3, RASL11B, RASL12, RBM11, RBM24, RBM38, RBMS2, RCOR2, RD3, RDX, REC8, REEP2, RETREG1, RFX2, RFX3, RGMA, RGS10, RGS17, RGS4, RGS8, RHBDF1, RHOB, RHOBTB2, RHOC, RHOF, RIC8A, RIMBP2, RIMS4, RIN3, RIPOR1, RITA1, RNF112, RNF14, RNF145, RNF150, RNF39, RNF8, ROBO1, RORA, RPGRIP1L, RPN1, RPS6KL1, RRAGB, RSPH14, RSPH9, RSPO2, RTL5, RTN1, RTN4, RTP1, RXRA, RXRG, S100A11, S100A14, S100A16, SACK1B, SACK1H, SAMD12, SAMD14, SAMD3, SAMD4A, SAMD5, SARM1, SBSPON, SCAMP5, SCARA3, SCG5, SCHIP1, SCMH1, SCN1A, SCO2, SCPEP1, SDC1, SDK2, SEC61A2, SELENOM, SELENOP, SEMA3D, SEMA3E, SEMA4A, SEMA4C, SEMA5B, SEPTIN3, SEPTIN7, SERAC1, SERINC3, SERP2, SERPINB1, SERPINE1, SERPINF1, SERPINH1, SESN3, SETBP1, SETD7, SEZ6L, SFI1, SFMBT1, SFN, SFRP2, SGCB, SGCE, SGIP1, SH2B3, SH2D3A, SH2D3C, SH2D4A, SH3BGRL3, SH3GL2, SH3RF2, SH3RF3, SHANK1, SHC2, SHISA4, SHISA6, SHLD2, SHROOM2, SHROOM4, SHTN1, SIDT2, SIPA1, SIRAL2, SIT1, SIX3, SKP2, SLC12A4, SLC12A8, SLC16A12, SLC16A5, SLC17A8, SLC1A2, SLC1A3, SLC1A5, SLC25A23, SLC25A30, SLC2A4RG, SLC36A1, SLC36A2, SLC38A12, SLC38A4, SLC38A5, SLC39A6, SLC3A2, SLC44A4, SLC44A5, SLC45A1, SLC45A3, SLC46A1, SLC48A1, SLC49A3, SLC49A4, SLC4A8, SLC52A2, SLC6A15, SLC6A17, SLC8A1, SLCO3A1, SLITRK3, SLITRK5, SMAGP, SMARCD3, SMOC2, SNAP91, SNCA, SNCB, SOBP, SORBS1, SORCS3, SOX10, SOX18, SOX2, SOX5, SP1, SP8, SPAG9, SPATA18, SPEG, SPINK5, SPOCK2, SPP1, SPR, SPRED3, SPRING1, SPRN, SPSB2, SPTBN2, SPTSSB, SQSTM1, SRCIN1, SRI, SRRM4, SSH3, ST6GALNAC2, ST6GALNAC3, ST8SIA1, ST8SIA3, STAP2, STAR, STEAP2, STK10, STK11IP, STK32B, STK33, STK39, STK40, STMN3, STMN4, STOX2, STX1B, STX3, STXBP1, SULF2, SUSD4, SV2B, SWAP70, SYN1, SYNE1, SYNGR2, SYT1, SYT11, SYT17, SYT9, TAC3, TACR3, TAFA2, TAGLN, TAGLN2, TAGLN3, TANC1, TBC1D24, TBC1D32, TBCB, TBL1X, TBPL1, TBX20, TBXAS1, TCEAL2, TCEAL5, TCEAL7, TCIRG1, TCN2, TEAD3, TEAD4, TENM1, TENM4, TENT5B, TENT5C, TES, TFCP2L1, TFRC, TGFB1, TGIF2, THAP4, THBS1, THBS2, THSD4, THSD7A, THSD7B, THY1, TIAM1, TIAM2, TIMCC, TIMM50, TIMP1, TJP1, TJP2, TLCD1, TLCD3B, TLE2, TM4SF18, TMBIM1, TMC6, TMCC2, TMEFF2, TMEM102, TMEM121B, TMEM130, TMEM131L, TMEM132B, TMEM134, TMEM144, TMEM14A, TMEM169, TMEM178A, TMEM198, TMEM200C, TMEM255A, TMEM35A, TMEM59L, TMEM65, TMEM97, TMOD2, TMPRSS11E, TMPRSS2, TMSB15A, TMSB4X, TNFAIP3, TNFRSF10B, TNFRSF10C, TNFRSF11B, TNFRSF12A, TNFRSF13B, TNFRSF14, TNFRSF19, TNNC1, TNR, TNS1, TOGARAM2, TOR4A, TOX2, TOX3, TP53BP1, TP53INP2, TPI1, TPK1, TPPP3, TRABD2B, TRAF4, TRAM2, TRAPPC1, TRERF1, TRIM14, TRIM26, TRIM38, TRIM46, TRIM8, TRIML2, TRIP6, TRIQK, TRPC3, TRPV3, TSGA10IP, TSHR, TSHZ3, TSKU, TSPAN13, TSPAN31, TSPAN5, TSPYL4, TTBK1, TTC3, TTC39C, TTC9, TTC9B, TTLL10, TTLL6, TTLL7, TTN, TUB, TUBA1A, TUBA1C, TUFT1, TVP23A, TVP23B, TWIST1, TXNDC15, TYRO3, UACA, UBASH3B, UBE2G1, UBE2J1, UBE2L6, UBL3, UBQLN4, UBXN10, UCP2, UNC13A, UNC5B, UPP1, USH2A, USP31, USP54, VASH1, VASN, VASP, VAT1, VAT1L, VAV3, VCL, VGLL3, VIL1, VIPAS39, VPS26A, VPS37B, VPS45, VWA5A, VWF, WASF1, WDR35, WDR44, WDR54, WLS, WRNIP1, WTIP, XKR4, XKRX, XYLT1, YIF1A, YPEL2, YTHDF1, ZBED5, ZBTB47, ZBTB7B, ZCCHC12, ZCCHC24, ZDHHC13, ZFHX2, ZFP36, ZFP37, ZFP42, ZHX2, ZIC5, ZKSCAN2, ZMAT3, ZMYND8, ZNF114, ZNF121, ZNF160, ZNF208, ZNF287, ZNF365, ZNF385C, ZNF467, ZNF488, ZNF521, ZNF594, ZNF618, ZNF641, ZNHIT3, ZPR1

Column: 125_2022_5856_MOESM3_ESM.xlsx-Stage2_PGT-GeneName
Caption: (XLSX 1286 kb)
Genes (1207): A1CF, ABAT, ABCA3, ABCC8, ABHD4, ABHD5, ABLIM3, ABTB2, ACACB, ACADL, ACAP1, ACE2, ACSL4, ACVR2B, ADA2, ADAM22, ADAM23, ADAMTS13, ADAMTS20, ADAMTS5, ADAMTS6, ADAMTS9, ADCY3, ADCY8, ADCYAP1R1, ADGRB2, ADGRF3, ADGRG1, ADGRG6, ADI1, ADISSP, ADM, ADRA1B, ADSS2, AEN, AGAP2, AGPAT2, AGPAT4, AGPAT5, AGRN, AGT, AKAP11, AKAP12, AKR1D1, AKT3, ALAD, ALDH2, ALPL, AMBN, AMBP, AMHR2, AMIGO2, AMPH, ANK2, ANKDD1A, ANKRD35, ANO1, ANTXR1, ANXA11, ANXA2, ANXA4, ANXA5, ANXA9, AP1B1, APBB1, APC2, APCDD1, APH1B, APLF, APOA1, APOB, APOC1, ARAP3, ARF1, ARFGEF3, ARHGAP26, ARHGAP28, ARHGEF15, ARHGEF16, ARHGEF28, ARID5B, ARL4A, ARMCX4, ARNT2, ARRB2, ARSG, ARSJ, ASAP2, ASPHD2, ASTN1, ATCAY, ATF7IP, ATP1A2, ATP1A3, ATP2A3, ATP6V0D1, ATP6V0E2, ATP6V1E1, ATP7B, ATP8A1, ATP8A2, ATP8B4, B3GALT1, B3GALT5, B3GAT1, B3GNT4, B3GNT5, B4GALNT1, BAALC, BAZ1A, BBIP1, BCAS4, BCL3, BCL7C, BEST2, BFSP1, BGN, BHMT, BMERB1, BMI1, BOK, BORCS6, BRD3OS, BTBD17, C10orf105, C1QTNF1, C1S, C1orf226, C22orf42, C2orf81, C6orf132, CA11, CACNA1G, CACNA1S, CACNA2D1, CACNB1, CACNB4, CACNG4, CACNG7, CACNG8, CADM1, CALB1, CALHM2, CALY, CAMK2A, CAMK2N1, CAMK4, CAND2, CAPG, CAPN1, CAPN11, CARMIL3, CASP10, CBFB, CCDC136, CCDC177, CCDC181, CCDC184, CCDC40, CCDC74A, CCDC74B, CCDC80, CCNA1, CCND1, CCNE1, CCNE2, CD151, CD34, CD36, CD4, CD47, CD55, CDA, CDC25B, CDC42EP4, CDC42SE1, CDH13, CDH23, CDH5, CDHR1, CDK2, CDK9, CDON, CDYL2, CELF3, CELF4, CELF5, CELSR2, CEND1, CEP126, CEP170B, CFAP300, CFAP43, CFAP91, CGREF1, CHFR, CHI3L1, CHKA, CHN2, CHPF, CHRNA5, CHRND, CHST1, CHST2, CIB1, CKAP2L, CKB, CKM, CLCN4, CLDN11, CLDN7, CLEC11A, CLIP2, CLIP3, CLMB, CLSTN1, CLXN, CMTM5, CNIH2, CNNM1, CNOT6L, CNOT8, CNP, CNTLN, CNTN1, CNTN5, CNTNAP1, CNTNAP4, CNTRL, COCH, COL12A1, COL13A1, COL14A1, COL17A1, COL23A1, COL25A1, COL6A2, COL9A3, COPB2, CORO1C, CORO2B, COTL1, CPNE2, CPPED1, CPT1C, CRABP1, CRB1, CRB2, CREB3L2, CRMP1, CROCC, CSMD2, CTNNA2, CTTNBP2, CUBN, CUX2, CXCL6, CXCR4, CYFIP2, CYP26A1, CYP2U1, CYP4A11, CYP4X1, CYTL1, DAB1, DACT3, DCHS2, DCTN5, DCUN1D5, DCX, DDHD1, DENND2A, DEPDC7, DGAT1, DGKB, DGKI, DHX40, DIO2, DIRAS1, DIXDC1, DLAT, DLEU7, DLG4, DLG5, DMBX1, DMTN, DNAJA1, DNAJB1, DNAJC18, DNAJC22, DNM1, DNMBP, DOCK11, DOCK2, DOCK4, DPEP1, DPY19L2, DPYSL2, DPYSL5, DRC2, DRP2, DSC3, DSEL, DST, DUSP9, DYNC2H1, DYNLT3, DYRK2, DYSF, DZIP1, EBPL, ECEL1, ECRG4, EEA1, EFHC1, EFHD1, EFNB1, EFNB3, EFR3B, EGFL7, EHBP1, EHD3, ELAPOR1, ELAVL4, ELF1, ELF2, ELMOD1, ELOVL2, ELOVL4, EML2, EML5, ENO2, ENSA, ENTREP2, EPAS1, EPB41L1, EPB41L2, EPS8L2, ERBB3, ERBB4, ERMP1, ERO1A, ERVH48-1, ERVK3-1, ESRP2, ETNPPL, EVC, F2R, F8, FABP3, FADS1, FADS6, FAIM2, FAM114A1, FAM124A, FAM131B, FAM135A, FAM135B, FAM171B, FAM177A1, FAM20A, FAM216A, FAM234B, FAM3B, FAR2, FARP1, FAT3, FBN2, FBXO27, FCSK, FEZ1, FGD3, FGD5, FGFR3, FGG, FHL1, FILIP1L, FKBP14, FKTN, FLNC, FLRT2, FLT3, FMN2, FNDC7, FOSL2, FOXA2, FOXC1, FOXP4, FREM1, FREM2, FRMD8, FRRS1L, FRY, FSBP, FSCN1, FSD1, FUT9, FXYD5, FXYD6, FXYD7, FZD2, FZD4, GABARAPL1, GABBR2, GABRA3, GADD45A, GAL3ST3, GALE, GALNT16, GAS1, GAS2L1, GASK1B, GCH1, GCK, GCNT3, GDPD2, GFRA1, GGT1, GGT7, GJA4, GLB1L2, GLB1L3, GLDC, GLI1, GLI2, GLP1R, GLUD2, GLYATL2, GNAZ, GNG2, GNG3, GNG8, GOLPH3L, GOSR2, GPBAR1, GPC2, GPC3, GPC6, GPD1, GPR162, GPR173, GPR176, GPR85, GPRASP3, GPRIN3, GPSM3, GREM1, GREM2, GRHL1, GRIA3, GRIA4, GRIK3, GRIK5, GRIN2A, GRK5, GRN, GSDME, GSTA1, GTF2A1, GUCA1A, GXYLT2, HAS2, HECW1, HEG1, HES4, HESX1, HGF, HK1, HK2, HLA-DOA, HLA-DPA1, HMCN1, HMGCLL1, HMOX1, HNF1B, HNF4A, HPGD, HPSE, HS6ST2, HSPA13, HTR1E, HYCC2, HYI, ICA1L, ICOSLG, IDH2, IDS, IER3, IER5, IFIT5, IFT57, IFT80, IFT81, IGFBP2, IGFBP3, IGFBP6, IGFL3, IGFL4, IGSF21, IGSF9, IKZF4, IL2RB, IL4R, IL6ST, ILDR2, IMPDH2, IQGAP1, IQGAP2, IQSEC2, IRF1, ISLR, ITGA1, ITGA2, ITGA4, ITGA6, ITIH5, ITLN2, ITPR1, ITPRID2, JADE3, JAKMIP2, JAM2, JAM3, JCAD, JUP, KANK2, KANSL1L, KBTBD4, KCNA3, KCNA4, KCNAB1, KCNAB2, KCNC4, KCNH5, KCNH8, KCNJ12, KCNJ13, KCNJ8, KCNJ9, KCNMA1, KCNN3, KCTD16, KCTD17, KEL, KIAA0040, KIAA0319, KIAA1755, KIF1A, KIF1C, KIF21B, KIF3A, KIF5A, KIF5C, KIRREL1, KIT, KITLG, KIZ, KLF10, KLF8, KLHDC7A, KLHDC8B, KLHL13, KLHL21, KLHL29, KLHL3, KLHL4, KLHL42, KLK10, KLK11, KLK6, KRT7, KSR2, L1CAM, LAD1, LAMB2, LAMC3, LARGE2, LASP1, LASP1NB, LCK, LDLR, LGALS1, LGALS2, LGALS3, LGI2, LGR5, LHFPL2, LHX1, LIFR, LIMD2, LINGO2, LIPA, LMCD1, LMNTD1, LMO3, LOXL3, LPCAT2, LRP10, LRP2, LRP3, LRRC49, LRRC4B, LRRC55, LRRC59, LRRC8C, LRRK1, LRRTM1, LRRTM4, LSAMP, LYPD1, LYPLA2, MAGI1, MAN1C1, MAN2A2, MANEA, MANEAL, MANSC1, MAP1A, MAP1B, MAP2, MAP2K3, MAP3K12, MAP3K5, MAP3K8, MAP6, MAP7D2, MAPK10, MAPK13, MAPKBP1, MAPRE2, MARCHF1, MARVELD3, MB, MBNL3, MCM5, MDK, MFSD2A, MFSD6, MGARP, MGAT4A, MICAL1, MICALL1, MICB, MICU3, MID2, MITF, MMP14, MMP15, MMP25, MOGS, MORC4, MOXD1, MPP1, MPZL1, MRPS34, MRS2, MTA2, MTMR7, MTTP, MTUS1, MUC12, MUC4, MVD, MXD4, MYLK, MYO5A, MYOZ3, NAA30, NABP1, NACAD, NACC2, NAGK, NAP1L1, NATD1, NAV1, NAV3, NCAM1, NCDN, NCR3LG1, NDEL1, NDRG4, NDST3, NEBL, NECAP2, NECTIN1, NEFL, NEGR1, NEK6, NETO1, NEURL1, NEURL1B, NFASC, NFATC4, NFKB1, NGFR, NHERF1, NIBAN1, NIPA1, NIPSNAP1, NKAIN4, NLGN1, NLGN2, NLGN3, NLRP1, NMNAT2, NMU, NOTCH2, NOTCH4, NOTUM, NOVA1, NOVA2, NQO1, NR3C1, NRBP1, NRG2, NRK, NRXN1, NRXN2, NRXN3, NT5C2, NT5DC3, NTM, NTNG2, NTRK3, NUMB, NUP62CL, NXPE3, ODAD3, ODAD4, OLFML2A, OLFML2B, OTOF, OVCH2, OVOL1, OXTR, P2RX3, P4HTM, PABIR3, PACSIN3, PAGR1, PAH, PAK3, PAK5, PAPLN, PAQR5, PBX3, PCDH1, PCDH17, PCDH20, PCDHGA11, PCGF2, PCNX2, PCOLCE, PCSK1N, PCSK6, PCYOX1L, PCYT1B, PDE1B, PDE3A, PDE3B, PDGFC, PDGFD, PDGFRB, PDGFRL, PDLIM1, PDXDC1, PDZD2, PDZD8, PEG10, PFKM, PFKP, PGAP1, PGAP6, PGF, PGM1, PGM3, PHACTR3, PHLDA1, PHLDB1, PHYHIP, PIANP, PIEZO1, PINK1, PIP4P2, PIP5KL1, PITX1, PITX2, PKD2, PKDCC, PKNOX1, PKNOX2, PKP3, PLA2G3, PLA2G4D, PLA2G7, PLCB2, PLCD4, PLCE1, PLD1, PLD5, PLEKHB1, PLP1, PLXNC1, PMEL, PNMA2, PNPLA2, PODNL1, PODXL, PPFIA2, PPM1E, PPP1R17, PPP1R1A, PPP2R2B, PPP2R2C, PPP4R4, PRAF2, PRELID2, PRICKLE2, PRKAR2B, PRKCH, PRKCQ, PRKG1, PROCR, PROSER2, PRPF3, PRPF40B, PRRG1, PRRT2, PRRT3, PRSS33, PRSS8, PRUNE2, PSD3, PSIP1, PSMB8, PTAFR, PTCH1, PTCH2, PTGIS, PTGS1, PTPN13, PTPN5, PTPRT, PURG, PVR, RAB11FIP1, RAB15, RAB31, RAB33A, RAB36, RAB37, RAB39B, RAB6B, RAD54B, RAD54L, RADX, RARB, RASGRF2, RASGRP4, RASL12, RASSF6, RBFOX3, RBM24, RBM38, RBP1, RD3, RDX, REEP2, RETREG1, RFX2, RGS10, RGS17, RGS4, RGS5, RGS9, RHOBTB2, RIMBP2, RIMKLA, RIMS4, RIPOR1, RIPPLY3, RNASE1, RND2, RNF112, RNF145, RNF150, RNF175, RNF19B, RNF39, RNPEPL1, ROBO1, ROBO4, RP2, RPGRIP1L, RPL15, RPS6KB2, RPSA, RRBP1, RSPO2, RSPO4, RTKN, RTL5, RTN1, RTN4RL2, RUSC2, S100A10, S100A11, SACS, SALL1, SAMD1, SAMD12, SAMD14, SAMD3, SAMD5, SARM1, SAT1, SBSPON, SC5D, SCAMP5, SCARA5, SCG3, SCG5, SCHIP1, SCML2, SCN1A, SCN3A, SCN4B, SCN5A, SCN9A, SCNM1, SCPEP1, SCYL1, SDC3, SDK2, SEC14L5, SELENOM, SELENON, SEMA3E, SEMA3F, SEMA3G, SEMA4A, SEMA4B, SEMA4F, SEMA5B, SEMA6D, SEPTIN3, SERINC2, SERP2, SERPINB1, SERPINH1, SERTAD1, SERTAD4, SETBP1, SFRP1, SFRP5, SGCB, SGIP1, SH2B3, SH2D3A, SH2D3C, SH3BP4, SH3D19, SH3GL2, SHANK1, SHISA4, SHISA6, SIK1, SIPA1L2, SIT1, SIX1, SLC13A2, SLC13A5, SLC16A10, SLC1A2, SLC1A3, SLC22A17, SLC24A2, SLC24A4, SLC25A53, SLC26A9, SLC29A1, SLC2A4RG, SLC35D1, SLC37A1, SLC38A12, SLC38A3, SLC38A4, SLC39A6, SLC44A4, SLC45A1, SLC49A3, SLC4A4, SLC4A8, SLC52A2, SLC6A15, SLC6A4, SLC7A1, SLC7A14, SLC8A1, SLC9B2, SLCO2A1, SLCO3A1, SLFN13, SLFN5, SLITRK3, SMARCA2, SMIM24, SMKR1, SMPD1, SNAP23, SNTB1, SOCS2, SORBS1, SORCS1, SORCS2, SP6, SPART, SPEG, SPN, SPOCK2, SPTLC3, SPTSSB, SRGAP2, SRI, SSBP2, SSH3, SSTR3, ST6GALNAC3, ST6GALNAC4, ST8SIA3, ST8SIA4, STAC, STAMBPL1, STAP2, STAR, STARD9, STC1, STEAP1, STEAP3, STK10, STK17A, STK32B, STK33, STMN3, STMN4, STOM, STRA6, STRADB, STRN, STX1B, STX4, STXBP1, SV2A, SV2B, SVEP1, SWAP70, SYNGAP1, SYNGR2, SYNGR3, SYT1, SYT11, TAC3, TAC4, TACC1, TAFA2, TAGLN2, TAGLN3, TASOR, TBX2, TC2N, TCEAL5, TCEAL7, TCF4, TCN2, TEF, TENM4, TES, TEX15, TFAP2A, TFCP2L1, TFPI, TGFB1, TGFB1I1, THBS3, THBS4, THEM4, THSD4, THSD7B, THY1, TIMP3, TJP2, TLCD3B, TLE6, TLN1, TLX2, TM4SF18, TMC6, TMEFF2, TMEM130, TMEM132C, TMEM154, TMEM169, TMEM190, TMEM200B, TMEM200C, TMEM255A, TMEM26, TMEM35A, TMEM37, TMEM45A, TMEM54, TMEM59L, TMEM98, TMOD2, TMPRSS2, TMPRSS9, TMSB15A, TNFRSF11A, TNR, TNS1, TNS3, TOGARAM2, TOX2, TP53INP1, TP53INP2, TPK1, TPM2, TPRG1L, TRAF4, TRAPPC14, TRERF1, TRIM14, TRIM17, TRIM25, TRIM38, TRIM45, TRIM46, TRIML2, TRIP10, TRPA1, TRPC3, TRPM3, TRPV3, TSGA10IP, TSHZ2, TSPAN2, TSPAN31, TSPAN7, TSPOAP1, TTBK1, TTC21A, TTLL10, TTLL6, TTN, TTYH1, TUBA1A, TUBB6, TUNAR, TVP23A, TXNDC15, UBE2L6, UGT3A2, UNC13D, USHBP1, USP43, VAMP8, VASH1, VASP, VAT1, VAV3, VEGFA, VPS45, VSTM2L, VWA5A, VWA5B2, WDR35, WDR54, WDR6, XKRX, XYLT1, YIF1A, YPEL2, YPEL5, ZBTB12, ZBTB26, ZCCHC12, ZCCHC17, ZCCHC18, ZDHHC23, ZFP37, ZFP42, ZFPM2, ZHX1, ZMYND8, ZNF365, ZNF385B, ZNF385C, ZNF44, ZNF521, ZNF528, ZNF587, ZNF600, ZNF608, ZNF614, ZNF618, ZNF703, ZNF714
